Gene lists read by software from the paper's tables and supplementary files (Rummagene). Names were converted to human gene symbols, whatever the organism studied; row order is not kept.

Genes (10): DONSON FGF7 GPRASP1 KDM6A KLHDC1 KPNA1 MED26 RUFY2 SUV39H1 TAP2
Column: BMRI2021-5517786.nxml--Gene_name
Caption: the GSE113079 dataset. Firstly, we normalized the microarray data via the limma package (Figures **2**)  The top ten circulating downregulated mRNAs in CAD than healthy controlsKPNA1GPRASP1RUFY2DONSONKLHDC1MED26KDM6ASUV39H1TAP2FGF7

Paper: PMC8426068
